Paper: PMC6008968
Source: Rummagene, which extracts columns of genes from supplementary tables. Genes are given as human symbols even where the study used another organism, and not in the table's order.

Column: ejifcc-16-010.nxml--Gene_chromoso_mal_location
Genes (6): APC MEN1 NF1 NF2 PTCH1 TP53
